Source: Rummagene, which extracts columns of genes from supplementary tables. Genes are given as human symbols even where the study used another organism, and not in the table's order.

Genes (6): ENO1 FN1 MRC1 PIGR SPP1 TIMP1
Column: 11060_2023_4428_MOESM2_ESM.docx-1-Gene_Name; 11060_2023_4428_MOESM2_ESM.docx-2-Gene_Name
Caption: According to the previous inclusion criteria, **4**  Supplementary Material 2

Paper: PMC10522761
